Gene lists read by software from the paper's tables and supplementary files (Rummagene). Names were converted to human gene symbols, whatever the organism studied; row order is not kept.

Genes (7): CASP10 DBT EIF2B2 LRPAP1 MRPS10 SLC27A4 VSTM4
Column: ncrna-05-00042.nxml--Gene
Caption: 0.05, see Methods that were not detected as targets in the reference genome sequence (**Table 2**)  Target sites identified in high-throughput experiments with high population differentiationVSTM4EIF2B2DBTMRPS10SLC27A4CASP10LRPAP1

Paper: PMC6630466
